Paper: PMC7825628
Source: Rummagene, which extracts columns of genes from supplementary tables. Genes are given as human symbols even where the study used another organism, and not in the table's order.

Column: plants-10-00107.nxml--Capsule_N
Caption: in vitro seed germination processes, with an average of about 600 shoots per capsule (**Table 1**)  Number of protocorms obtained from each seed capsule on the tested BM1 and M551 media. 1 Number of germinated protocorms are the average computed over 2 jars for each capsule × substrate combination. 2 Fungal contamination in pairs of jarsBM1C1C2C3C4C5C6C7C9C10C11C13C15C20C26C59C62Total
Genes (10): C9, C3, SUPT20H, PLAC8, C5, C2, C6, C12orf57, C7, C4A
